Paper: PMC4152564
Source: Rummagene, which extracts columns of genes from supplementary tables. Genes are given as human symbols even where the study used another organism, and not in the table's order.

Column: 12864_2014_6385_MOESM4_ESM.xlsx-Table_S2-Unnamed_24
Caption: between CNVs and dPTA data. Using a linear regression, we identified a total of 3**4**  Additional file 4: Table S2: Cattle QTL and RefSeq genes of 34 CNVs based on the UMD 3.1 assembly. (XLSX 20 KB)
Genes (9): ARL6, CDH3, DOCK10, GNAQ, PKIG, PLCG1, SCMH1, TRPC4, ZNF33B
